Source: Rummagene, which extracts columns of genes from supplementary tables. Genes are given as human symbols even where the study used another organism, and not in the table's order.

Genes (6): WDR17, MKS1, MAD1L1, CHODL, SLC3A2, CENATAC
Column: pone.0247257.s010.docx-0-Most_significant_locus_per_metabolite_3
Caption: 192, 2-ethylphenyl sulfate (n = 130), cotinine (n = 31), and hydroxycotinine (n = 1))(**S9 Table**)  Summary of significant metabolites-methylation associations using fully adjusted regression models.(DOCX)  Click here for additional data file

Genes (23): CERS3, SGMS2, CERS4, SGMS1, ASAH2, ACER1, SPTLC1, ASAH1, NSMAF, CERS5, SGPP1, ASAH2B, DEGS1, SPHK1, SMPD1, SGPP2, CERS6, SPHK2, CERS2, ACER2, ACER3, CERS1, CERK
Column: pone.0247257.s004.docx-0-Gene
Caption: spanning ±10 kb of 24 genes associated with sphingolipid metabolism and the sphingomyelinase pathway (**S3 Table**)  Sphingolipid related genes used in SNP-based tests.Gene region based on hg19.(DOCX)  Click here for additional data file

Paper: PMC7932724
